Paper: PMC10733581
Source: Rummagene, which extracts columns of genes from supplementary tables. Genes are given as human symbols even where the study used another organism, and not in the table's order.

Column: GBB-22-e12858-s002.xlsx-RT-qPCR_RESULTS-Gene
Caption: and Type III Tests of Fixed Effects. Line (selected line 7 vs. non‐selected line **4**)  Supplemental Table 4. RT‐qPCR results for select genes that exhibited a main effect of line and/or foster‐line for DNA methylation. p‐values represent differences in the least squares means between the in‐fostered and cross‐fostered groups and include main effects and interactions (line × foster‐line, line × sex, foster‐line × sex, line × foster‐line × sex)  Click here for additional data file
Genes (8): BDNF CRH EZH2 FKBP5 FOXP2 GPRIN2 OXTR PDE4D

Column: GBB-22-e12858-s004.xlsx-DNA_METHYLATION_RESULTS-Gene
Caption: As in our previous study, 67 data were analyzed as mixed models in SAS 9.1.**3**  Supplemental Table 3. Percent methylation levels for CpG sites across the entire genomic region for each gene. p‐values represent differences in the least squares means between the in‐fostered and cross‐fostered groups and include main effects and interactions (line × foster‐line, line × sex, foster‐line × sex, line × foster‐line × sex)  Click here for additional data file
Genes (14): ATRX BDNF CRH EZH2 FKBP5 FOXP2 GFRA1 GPRIN2 MECP2 NR3C1 NR3C2 OXTR PDE4D SOX1
